Paper: PMC8560649
Gene lists read by software from the paper's tables and supplementary files (Rummagene). Names were converted to human gene symbols, whatever the organism studied; row order is not kept.

Column: Table5.xlsx-Sheet1-SERPINA1
Caption: Click here for additional data file
Genes (12): APOA1, APOB, FBN1, IGFBP1, IGFBP3, KNG1, MATN3, SERPINC1, SPP1, STC2, TIMP1, VCAN

Column: Table4.csv--i
Caption: Click here for additional data file
Genes (11): APOA1, APOB, FBN1, IGFBP1, IGFBP3, MATN3, SERPINC1, SPP1, STC2, TIMP1, VCAN

Column: Table4.csv--name; Table4.csv--shared_name
Caption: Click here for additional data file
Genes (13): APOA1, APOB, FBN1, IGFBP1, IGFBP3, KNG1, MATN3, SERPINA1, SERPINC1, SPP1, STC2, TIMP1, VCAN

Column: Table3.xlsx-Table_S3-node1
Caption: Click here for additional data file
Genes (89): ABCB1, ABCB11, ACSL4, ACSS2, ADH4, ALDH1L1, ANKRD1, ANXA6, APOA1, APOB, ART4, ASS1, C5, CA9, CACNA1H, CCL20, CCN2, CD22, CDH6, CEACAM1, CEBPB, CES1, CGA, CHAC1, CHMP2B, CSTA, CXCR4, CYP24A1, DDIT3, DDIT4, DEFB1, DKK1, DLK1, DUSP4, DUSP6, EGR1, EPHA2, FABP1, FAM111B, FBN1, FGF21, FOS, GASK1B, GJA1, H3C4, HKDC1, HPX, IGFBP1, IGFBP3, ITGA2, JAG1, KNG1, KRT18, KRT19, KRT23, LCN2, LFNG, LGALS3BP, LGR5, LPAR6, MAG, MATN3, MT1H, NEURL2, NID2, NPY, NR0B2, NRGN, NTS, OTC, PI3, PLA2G2A, RAB3B, S1PR3, SAA1, SERPINA1, SERPINC1, SERPINE1, SERPINF2, SLPI, SPP1, SPSB4, STC2, THBS1, TIMP1, TIMP2, TIMP3, TMT1A, TRIM29

Column: Table3.xlsx-Table_S3-node2
Caption: Click here for additional data file
Genes (96): ADH4, ADHFE1, ALDH1L2, APOB, CCL20, CCN2, CCR6, CD7, CEBPB, CES1, COLEC12, CXCR4, CYP24A1, CYP3A7, DDIT3, DDIT4, DEFB1, DIO1, DKK1, DLK1, DUSP6, EGR1, FABP1, FBN1, FGF21, FOS, FUT1, G0S2, GJA1, GPAM, GSTA1, HPX, IGFBP1, IGFBP3, INHBB, IPO4, JAG1, KNG1, KRT18, KRT19, KRT23, LCN2, LFNG, LGR5, LPAR6, MATN3, NDRG1, NID2, NKD1, NPPB, NPY, NR0B2, NRGN, NTS, OTC, PCK2, PHGDH, PI3, PLA2G2A, PLD1, RAB3B, RBP1, RBP2, RELN, S100A6, S1PR3, SAA1, SAA2-SAA4, SCN1B, SERPINA1, SERPINC1, SERPINE1, SERPINF2, SIX2, SLC22A7, SLC51B, SLPI, SOD3, SPP1, SPRY4, SPSB4, SSTR2, STC2, SYT2, TEX15, THBS1, TIMP1, TIMP2, TIMP3, TM4SF1, TMEM176A, UBE2L6, VCAM1, VCAN, VGLL3, VNN2

Column: Table1.xlsx-Sheet1-DIO1
Caption: Click here for additional data file
Genes (162): ABCB1, ABCB11, ACSL4, ACSS2, ADAM28, ADGRD1, ADH4, ADHFE1, ALDH1L1, ALDH1L2, ANKRD1, ANXA13, ANXA6, APOA1, APOB, APOL6, ART4, ASS1, C19orf33, C5, CA9, CACNA1H, CCDC198, CCL20, CCN2, CCR6, CD22, CD7, CDH6, CEACAM1, CEBPB, CEMIP2, CES1, CGA, CHAC1, CHMP2B, CLDN6, COLEC12, CSTA, CXCR4, CYP24A1, CYP3A7, CYRIA, DDIT3, DDIT4, DEFB1, DKK1, DLK1, DUSP4, DUSP6, EEF1A2, EGR1, EIF3C, EPHA2, FABP1, FAM111B, FBN1, FGF21, FOS, FUT1, G0S2, GASK1B, GJA1, GPAM, GSTA1, HAL, HKDC1, HNRNPM, HOXD1, HPX, ID3, IGFBP1, IGFBP3, INHBB, IPO4, ITGA2, JAG1, KLHDC7B, KNG1, KRT18, KRT19, KRT23, LCN2, LFNG, LGALS3BP, LGR5, LPAR6, MAG, MATN3, MEF2B, MISP, MT1H, MYLK4, NDRG1, NEURL2, NID2, NKD1, NPY, NR0B2, NRGN, NT5DC2, NTS, NUPR1, OTC, PCK2, PHGDH, PI3, PLA2G2A, PLD1, PLD5, PRAP1, PRPH, PRSS8, RAB3B, RAB3IL1, RASSF9, RBP1, RBP2, RELN, S100A6, S1PR3, SAA1, SAA2-SAA4, SCN1B, SERPINA1, SERPINC1, SERPINE1, SERPINF2, SIX2, SLC22A7, SLC51B, SLC6A14, SLC6A19, SLPI, SOD3, SPP1, SPRY4, SPSB4, SSTR2, STC2, SYT2, TCIM, TEX15, THBS1, TIMP1, TIMP2, TIMP3, TM4SF1, TMEM176A, TMEM45B, TMSB15A, TMT1A, TRIM16, TRIM29, TRPC4, UBE2L6, UPK1B, VCAM1, VCAN, VGLL3, VNN2, ZNF737
